Gene lists read by software from the paper's tables and supplementary files (Rummagene). Names were converted to human gene symbols, whatever the organism studied; row order is not kept.

Genes (81): ADGRG1, AIFM1, AKT1, ANXA5, ATF4, ATF6, ATP23, CAMK2B, CASP3, CASP4, CASP7, CASP8, CASP9, CCR4, CDK4, CDKN3, CFD, CLIC1, CSF1, CTDSP2, CYP1A2, CYP2C19, DDIT3, DSTYK, EIF2S1, ERN1, G6PC2, GPR15, GPR153, HACD2, HSP90B1, HSPA4, HSPA5, HSPB8, IGF1R, INSRR, INTS3, ITPR3, KCNMA1, LCK, LPAR1, MAP2K2, MAPK1, MAPK14, MAPK8, MARK4, MCU, MKNK2, MYLK, NFKB1, NT5C, PDCD5, PDCD6IP, PEBP1, PHB1, PI4KB, PLPP2, PPP1R15A, PPP3CA, PRAG1, PRKACG, PRKAG3, PSMD14, RGR, RNF181, RYR1, RYR2, SLC25A4, SSTR3, SSTR5, TAAR5, TAAR9, TACC3, THBS1, TNFRSF19, TNK2, TP53, UBE2U, UQCRC1, USP10, XBP1
Column: 40364_2026_1049_MOESM5_ESM.xlsx-Table_S1-Unnamed_15

Genes (8): ARF6, CD99, CSNK2A1, GIT1, MET, MTOR, PFKFB3, RAC1
Column: 40364_2026_1049_MOESM5_ESM.xlsx-Table_S1-Unnamed_16

Genes (23): AR, AURKA, CTNNA1, CTTN, CXCL8, DIAPH1, EZR, FOXO1, GZMB, KIF2C, LPAR2, MAP1LC3A, MCOLN1, MRTFA, MTOR, MTUS2, PCK2, PIKFYVE, PTK2, RHOA, ROCK1, TNFSF10, TP53
Column: 40364_2026_1049_MOESM5_ESM.xlsx-Table_S1-Unnamed_17

Genes (10): GYS1, LRPPRC, NCKAP1, NDUFA11, NDUFS1, NUBPL, OXSM, RPN1, SLC3A2, SLC7A11
Column: 40364_2026_1049_MOESM5_ESM.xlsx-Table_S1-Unnamed_18

Genes (28): ABI1, ACTR2, ACTR3, ARPC2, ARPC3, ARPC4, BRK1, C5AR1, CYFIP1, DOCK2, GFI1, LAMTOR2, LAMTOR3, LAMTOR4, LRRC15, MUC1, MUC12, MUC21, NCKAP1L, NHLRC2, NPRL2, PODXL, RAC1, RRAGA, TM2D1, TM2D2, TM2D3, WASF2
Column: 40364_2026_1049_MOESM5_ESM.xlsx-Table_S1-Unnamed_19

Genes (19): AIM2, CASP1, CASP6, CASP7, CASP8, FADD, GSDMD, IRF1, MLKL, NLRP3, PARP1, PSTPIP2, RIPK1, RIPK3, TAB2, TAB3, TNFAIP3, TRADD, ZBP1
Column: 40364_2026_1049_MOESM5_ESM.xlsx-Table_S1-Unnamed_20

Genes (2105): ABCA1, ABCB1, ABCC1, ABCC9, ABCD1, ABCF1, ABCG1, ABCG2, ABL1, ABL2, ABT1, ACAD9, ACE, ACE2, ACHE, ACIN1, ACKR3, ACO1, ACOX1, ACP1, ACP3, ACSF3, ACSL5, ACTG2, ACTR1A, ACVR1, ACVR1B, ACVR2A, ADA, ADAM10, ADAM33, ADAM8, ADAMTS5, ADAMTSL1, ADAR, ADCY10, ADCY3, ADGRV1, ADIPOQ, ADK, ADM, ADORA2A, ADORA3, ADRA1D, ADRB2, AFAP1L2, AFP, AGA, AGAP2, AGER, AGFG1, AGR2, AGRP, AGT, AGTR1, AGTR2, AHCY, AHCYL1, AHR, AHSG, AHSP, AIFM1, AIFM2, AIM2, AIRE, AKAP13, AKAP3, AKAP9, AKR1B1, AKR1C3, AKT1, ALB, ALDOA, ALDOB, ALG12, ALG2, ALG6, ALG8, ALOX15, ALOX5, ALPP, AMACR, AMN, AMY1C, ANGPT1, ANGPT2, ANGPTL2, ANK1, ANO1, ANO6, ANXA1, ANXA5, AP2M1, APAF1, APEX1, APOA1, APOA4, APOB, APOBEC3F, APOBEC3G, APOD, APOE, APOH, APP, APPL1, AQP3, AR, AREG, ARF6, ARFGAP1, ARFGEF2, ARG1, ARHGDIA, ARHGEF2, ARHGEF40, ARID1A, ARNT, ARPP19, ARR3, ARSA, ARTN, ASCL1, ASCL4, ASXL1, ATF3, ATF6, ATG10, ATG14, ATG2A, ATG2B, ATG5, ATL1, ATM, ATOH1, ATP2C1, ATP5F1E, ATP5MJ, ATP5MK, ATP6V0A2, ATP6V1A, ATP6V1B1, ATP6V1B2, ATP6V1C1, ATP6V1D, ATP6V1E1, ATP6V1H, ATP7B, ATPAF2, ATR, ATRX, AURKC, AVEN, AVPR1A, AXL, B2M, B3GALT4, B4GALT1, BACH1, BAD, BAG3, BAG6, BAK1, BAP1, BAX, BBC3, BCAP31, BCAR1, BCL10, BCL11A, BCL11B, BCL2, BCL2A1, BCL2L1, BCL2L10, BCL2L11, BCL2L12, BCL2L14, BCL2L15, BCL2L2, BCL2L2-PABPN1, BCL3, BCOR, BCR, BDNF, BECN1, BEST1, BEX3, BFAR, BGLAP, BHLHE40, BHMT, BID, BIK, BIN1, BIRC2, BIRC3, BIRC5, BIRC6, BIRC7, BLK, BLOC1S2, BLVRB, BMI1, BMP2, BMP4, BMP5, BMP6, BMP7, BMPR1A, BMPR1B, BMPR2, BMX, BNIP3, BOK, BPI, BRAF, BRCA1, BRCA2, BTK, BUB1, C1QA, C1QBP, C1R, C1S, C4B, C5, CA2, CA3, CA9, CACNA1B, CACNA1C, CACNA1S, CALB1, CALB2, CALCA, CALCRL, CALM1, CALM2, CALM3, CALR, CAMK2G, CAMK4, CAMP, CANT1, CAPN1, CAPRIN1, CARD10, CARD11, CARD18, CARF, CASP1, CASP10, CASP12, CASP14, CASP2, CASP3, CASP4, CASP5, CASP6, CASP7, CASP8, CASP8AP2, CASP9, CASR, CAT, CAV1, CAV3, CBFB, CBL, CBLIF, CBS, CCAR1, CCK, CCKAR, CCL11, CCL17, CCL18, CCL2, CCL20, CCL22, CCL23, CCL24, CCL26, CCL28, CCL3, CCL4, CCL5, CCL7, CCN1, CCN2, CCN6, CCNA1, CCNA2, CCNB1, CCND1, CCND2, CCND3, CCNG2, CCNH, CCR3, CCR4, CCR5, CCR6, CCR7, CD14, CD163, CD180, CD1A, CD1B, CD1D, CD200R1, CD207, CD248, CD27, CD274, CD28, CD36, CD38, CD4, CD40, CD40LG, CD44, CD46, CD47, CD53, CD55, CD63, CD68, CD69, CD70, CD74, CD79A, CD80, CD86, CD8A, CD9, CDC25C, CDC42, CDC50A, CDH1, CDH13, CDH2, CDH3, CDH5, CDIP1, CDK1, CDK2, CDK2AP1, CDK4, CDK5, CDK5R1, CDK6, CDK7, CDK9, CDKL5, CDKN1A, CDKN1B, CDKN1C, CDKN2A, CDKN2AIP, CDKN2B, CDX2, CEBPA, CEBPB, CEP170, CEP170B, CERK, CERS1, CERS6, CETN2, CETP, CFB, CFH, CFI, CFLAR, CGA, CGAS, CGB3, CHAT, CHD4, CHEK1, CHEK2, CHGA, CHI3L1, CHMP2A, CHMP5, CHRNA2, CHRNA4, CHRNA7, CHRNB2, CHST6, CHTOP, CHUK, CIAO2B, CIB1, CIDEB, CIITA, CKM, CLDN1, CLDN4, CLGN, CLPB, CLSPN, CLU, CMA1, CNKSR1, CNKSR2, CNOT1, CNOT2, CNOT3, CNR1, CNR2, CNTF, CNTFR, CNTN2, COG4, COL12A1, COL1A1, COL1A2, COL2A1, COL3A1, COL4A2, COL4A4, COL5A1, COL6A1, COL9A1, COMT, COQ3, COQ4, COQ6, COQ7, COX16, CP, CPB2, CR1, CR2, CRABP2, CRADD, CREB1, CREBBP, CRHR2, CRIP3, CRIPTO, CRK, CRKL, CRP, CRYGD, CSF1, CSF2, CSF2RA, CSF2RB, CSF3, CSF3R, CSN1S1, CSN2, CSNK1A1, CSNK1G3, CSPG4, CST3, CSTB, CTBP2, CTCF, CTLA4, CTNNA1, CTNNB1, CTSG, CTSK, CTSL, CTSS, CTTN, CUBN, CUL1, CUL2, CUL3, CUL7, CX3CL1, CXADR, CXCL10, CXCL11, CXCL12, CXCL2, CXCL5, CXCL8, CXCL9, CXCR3, CXCR4, CYBA, CYCS, CYGB, CYLD, CYP17A1, CYP1A1, CYP1A2, CYP1B1, CYP27A1, CYP27B1, CYP2D6, CYP2E1, CYP3A4, CYSLTR2, DAB2IP, DAG1, DAPK1, DAPK2, DAPK3, DAXX, DBH, DBN1, DCC, DCN, DCT, DCTN1, DDB2, DDIT3, DDOST, DDR1, DDR2, DDX3X, DDX47, DEDD, DEDD2, DEFA4, DEFA5, DEFA6, DEFB1, DEFB103B, DEFB4A, DELE1, DEPTOR, DFFA, DFFB, DHCR7, DHFR, DIABLO, DIAPH2, DICER1, DISC1, DKC1, DKK1, DLC1, DLD, DLG4, DLK1, DLL1, DLL4, DLX2, DLX4, DMD, DNAH8, DNAJA4, DNAJC5, DNAJC6, DNASE1L3, DNM1, DNM1L, DNM2, DNM3, DNMT1, DNMT3A, DNMT3B, DOCK8, DOK1, DOK2, DPAGT1, DPM1, DPP6, DRD1, DRD2, DRD3, DRD4, DSC1, DSP, DSPP, DTNA, DTNB, DTX1, DUSP19, DYM, E2F1, EBF3, ECM1, EDEM1, EDIL3, EDN1, EDN2, EDN3, EDNRB, EEA1, EEF2K, EFEMP1, EFL1, EFNA2, EFNA3, EFNA5, EGF, EGFR, EGLN1, EGLN2, EGLN3, EGR1, EGR2, EIF2A, EIF2AK3, EIF2S1, EIF2S2, EIF4EBP1, EIF5, EIF5B, ELANE, ELK1, ELN, ELOB, ELOC, EMILIN1, EMILIN2, EMP2, EMX2, EN1, EN2, ENDOG, ENO2, ENOX2, ENPP3, EOMES, EP300, EPAS1, EPB42, EPHA3, EPHA4, EPHA5, EPHA6, EPHA7, EPN3, EPO, EPOR, EPRS1, EPS15, EPX, ERBB2, ERBB3, ERCC5, ERG, ERLEC1, ERRFI1, ESR1, ESR2, ESRRA, ESYT1, ESYT2, ETV6, EYA1, EYA2, EYA3, EYA4, EZH2, EZR, F10, F11, F12, F13A1, F2, F2R, F2RL1, F3, F5, F7, F8, F9, FABP1, FABP12, FABP4, FABP5, FADD, FAF1, FAH, FAIM, FAIM2, FAM3B, FANCB, FANCD2, FAP, FARP1, FAS, FASLG, FASN, FAT1, FBLN2, FBN1, FBXL12, FBXL16, FBXL17, FBXL18, FBXL19, FBXL2, FBXL5, FBXL7, FBXO2, FCER2, FCMR, FCN2, FCN3, FDFT1, FEM1B, FERMT2, FGA, FGB, FGF1, FGF10, FGF16, FGF17, FGF18, FGF19, FGF2, FGF20, FGF21, FGF22, FGF23, FGF3, FGF4, FGF5, FGF6, FGF7, FGF8, FGF9, FGFR1, FGFR2, FGFR3, FGFR4, FGG, FGL2, FGR, FHL2, FICD, FIP1L1, FLG, FLI1, FLNA, FLNB, FLNC, FLT3, FLT3LG, FMR1, FN1, FNBP1, FNBP1L, FOLH1, FOS, FOSL1, FOXA1, FOXA2, FOXG1, FOXM1, FOXO1, FOXO3, FOXO4, FOXP2, FOXP3, FPR1, FRK, FRS2, FSHR, FTMT, FUT3, FYN, FZR1, G0S2, G3BP1, G3BP2, G6PD, GABARAP, GABBR2, GABRG2, GAD1, GADD45A, GADD45B, GADD45G, GAL, GALNT14, GALNT2, GALNT3, GAP43, GAPDH, GAST, GATA1, GATA2, GATA3, GATD3, GBP5, GC, GCG, GCGR, GCLC, GCLM, GDF11, GDF15, GDI1, GDNF, GFAP, GFI1B, GFM1, GFRA1, GFRA2, GFRAL, GGCX, GGT1, GH1, GHRHR, GHRL, GHSR, GIPC1, GJA1, GJA5, GJB1, GKN2, GLE1, GLI1, GLI2, GLI3, GLP1R, GLP2R, GLRX, GLRX2, GLUD1, GLUL, GLYATL1, GML, GNA14, GNA15, GNAI1, GNE, GNGT1, GNRH1, GNRH2, GP1BA, GP1BB, GP2, GP9, GPBAR1, GPC4, GPD2, GPER1, GPR55, GPSM2, GPT, GPX1, GRAMD1A, GRB2, GRIA1, GRIN1, GRIN2A, GRIN2B, GRIN2C, GRIN2D, GRIN3A, GRIN3B, GRINA, GRIPAP1, GRM5, GRP, GSDMD, GSDME, GSK3A, GSK3B, GSN, GSTM1, GSTP1, GULP1, GUSB, GZMA, GZMB, GZMM, H1-2, H2AC18, H2AC20, H2AX, H2BC21, H3-3A, H3C1, H4C1, H6PD, HABP2, HADH, HAMP, HAND2, HAPLN1, HARS1, HARS2, HAS1, HAS2, HAS3, HAVCR1, HAVCR2, HBA1, HBB, HBE1, HBG2, HCK, HCN1, HCRT, HDAC2, HDAC3, HDAC7, HDAC9, HDGF, HECTD3, HELLS, HES1, HESX1, HEY1, HFE, HGF, HIF1A, HIF1AN, HIP1, HIPK1, HIPK2, HK1, HLA-B, HLA-C, HLA-DPA1, HLA-DQA1, HLA-DQB1, HLA-DRA, HLA-DRB1, HLA-DRB3, HLA-DRB4, HLA-E, HLA-G, HMGA1, HMGB1, HMGB2, HMGCR, HMGN2, HMMR, HMOX1, HNF1B, HNRNPU, HOMER3, HOXA1, HOXA10, HOXA2, HOXA4, HOXB4, HP, HPCAL4, HPR, HPX, HRAS, HRG, HRH2, HSD11B1, HSD11B2, HSD17B10, HSF1, HSP90AA1, HSP90AB1, HSPA1A, HSPA1B, HSPA4, HSPA5, HSPA8, HSPB1, HSPB2, HSPB8, HTR2A, HTR2B, HTR3A, HTRA2, HTT, HUWE1, HYAL1, HYAL2, HYAL3, IAPP, IBSP, ICAM1, ICAM3, ICOSLG, ID2, ID4, IDH1, IDO1, IER3, IFI16, IFI27, IFI6, IFIH1, IFIT2, IFITM3, IFNA1, IFNA2, IFNB1, IFNG, IFNL1, IFT57, IGF1, IGF1R, IGF2, IGF2R, IGFBP2, IGFBP3, IGFBP4, IGFBP5, IGFBP6, IGFBP7, IGFL3, IGLL1, IKBKB, IKZF5, IL10, IL10RA, IL12A, IL12B, IL12RB1, IL12RB2, IL13, IL15, IL16, IL17A, IL17RA, IL18, IL18R1, IL19, IL1A, IL1B, IL1R1, IL1RAPL2, IL1RN, IL2, IL21, IL22, IL24, IL27, IL2RA, IL2RB, IL3, IL31, IL33, IL4, IL4R, IL5, IL5RA, IL6, IL6R, IL6ST, IL7, IL7R, IL9, ILK, ING2, ING4, INHBA, INPPL1, INS, INSL3, INSR, INTS4, IP6K2, IRAK4, IRF1, IRF2BP2, IRF3, IRF7, IRF9, IRS1, IRS2, ISL1, ITCH, ITGA2, ITGA2B, ITGA4, ITGA5, ITGA6, ITGAL, ITGAM, ITGAV, ITGAX, ITGB1, ITGB2, ITGB3, ITGB5, ITIH4, ITK, ITM2C, ITPR1, ITPRIP, IVL, JAK1, JAK2, JAK3, JMJD6, JUN, KALRN, KAT2A, KAT5, KCNA2, KCNAB1, KCNAB2, KCND2, KCNH2, KCNK2, KDM1A, KDM8, KEAP1, KIF16B, KIF2B, KIT, KITLG, KL, KLF1, KLF11, KLF4, KLF6, KLK11, KLK3, KLKB1, KLRK1, KMT2A, KNG1, KRAS, KRIT1, KRT10, KRT13, KRT18, KRT2, KRT7, KRT8, KRT9, KYAT1, LACTB, LAG3, LALBA, LAMA2, LAMP1, LARS1, LBP, LBR, LCK, LCN1, LCN2, LDB1, LDLR, LEP, LEPR, LGALS3, LGALS3BP, LGALS4, LGI1, LHX2, LHX3, LIF, LIFR, LILRB2, LIMD1, LIMK1, LIN7C, LIPC, LMAN1, LMNA, LOC102723407, LORICRIN, LOX, LOXL3, LPA, LRP1, LRP2, LRPPRC, LRRK2, LTA, LTB, LTBR, LTF, LTO1, LUC7L2, LY96, LYN, LYST, LZTR1, MADD, MAGED1, MAL, MALT1, MAOB, MAP1B, MAP1LC3A, MAP1LC3B, MAP2, MAP2K1, MAP2K3, MAP2K4, MAP2K5, MAP3K14, MAP3K2, MAP3K5, MAP3K7, MAP3K8, MAP4K1, MAP4K4, MAPK1, MAPK10, MAPK14, MAPK3, MAPK7, MAPK8, MAPK8IP3, MAPK9, MAPT, MASP1, MB, MBIP, MBL2, MBP, MBTPS1, MCEE, MCF2, MCF2L, MCL1, MCM10, MDH2, MDM2, ME1, MECP2, MEF2A, MELTF, MESP2, MET, METAP2, MFGE8, MFSD8, MGAT5, MGMT, MGST1, MIB1, MICA, MICAL1, MICOS13, MIF, MITF, MKI67, MKNK2, MKRN1, MLKL, MLLT11, MLLT3, MMAB, MMACHC, MME, MMP1, MMP11, MMP14, MMP15, MMP16, MMP2, MMP3, MMP7, MMP8, MMP9, MMS19, MMUT, MOAP1, MPDU1, MPI, MPL, MPO, MPP1, MPZ, MS4A1, MS4A2, MSN, MST1, MSTN, MSX1, MT-CO2, MT-CYB, MTCH2, MTDH, MTF1, MTHFR, MTOR, MTR, MTRR, MTSS1, MTTP, MTUS1, MUC1, MUC16, MUC2, MUC3A, MUC5B, MUS81, MVP, MYB, MYBL1, MYBL2, MYC, MYCN, MYD88, MYF5, MYH11, MYH6, MYH7, MYO5A, MYOD1, MYOG, NAAA, NAMPT, NANOG, NAT2, NBAS, NBEA, NCAM1, NCK1, NCKAP1, NCOR1, NCS1, NDRG2, NDUFA13, NDUFS2, NDUFS3, NDUFS4, NDUFS7, NEDD4, NEDD4L, NEDD8, NES, NEU1, NEU4, NEUROD1, NF1, NF2, NFATC1, NFATC2, NFE2L2, NFIL3, NFKB1, NFKB2, NFKBIA, NGF, NGFR, NGLY1, NHERF1, NKX2-2, NKX2-5, NLRC4, NLRP1, NLRP2, NLRP3, NMB, NMBR, NOA1, NOD2, NOL3, NOMO1, NOMO3, NOS1, NOS2, NOS3, NOTCH1, NOTCH2, NOTCH3, NOTCH4, NOX4, NOXA1, NPM1, NPPA, NPPB, NPR1, NPSR1, NPY, NPY2R, NR0B2, NR1H2, NR1H3, NR1H4, NR2E1, NR2F1, NR3C1, NR3C2, NR4A1, NR4A2, NR4A3, NRAS, NRCAM, NRG1, NRN1, NRP1, NRTN, NSD2, NSUN2, NTF3, NTF4, NTN1, NTRK1, NTRK2, NTRK3, NTS, NUDT6, NUMA1, NUMB, NUMBL, NUTF2, OCRL, ODC1, OGN, OLIG2, OLR1, ONECUT2, OPRM1, ORAI1, ORM1, ORM2, ORMDL3, OSBP, OSM, OTC, OTUD7B, OTULINL, OTX2, OXA1L, OXT, OXTR, P2RX3, P2RX7, PABPN1, PAK1, PAK2, PAK4, PAK5, PALB2, PANX2, PARD3, PARD3B, PARD6A, PARD6B, PARD6G, PARK7, PARL, PARN, PARP1, PARP2, PARPBP, PASK, PAWR, PAX6, PAX7, PCGF1, PCNA, PCSK9, PDC, PDCD1, PDE2A, PDE4A, PDGFB, PDGFRB, PDIA2, PDIA3, PDPK1, PDPN, PDYN, PEA15, PEAR1, PECAM1, PELI3, PEPD, PERP, PEX1, PF4, PGM1, PGR, PHIP, PHLPP1, PHLPP2, PHOX2A, PHOX2B, PI3, PICALM, PIDD1, PIK3C2A, PIK3CA, PIK3CD, PIK3CG, PIK3R1, PIK3R2, PIK3R3, PIM1, PITX2, PKN1, PKP2, PLA2G6, PLAT, PLAU, PLAUR, PLCE1, PLCG1, PLCG2, PLD1, PLEK, PLEKHG4, PLG, PLK1, PLK3, PLOD3, PLP1, PLSCR1, PLTP, PMAIP1, PML, PMM2, PMP2, PNKD, PNOC, PNPLA6, POLG, POLH, POLR2B, POLR2L, POMC, PON1, PON3, POSTN, POU1F1, PPARA, PPARG, PPARGC1A, PPIC, PPIL3, PPP1CA, PPP1R13B, PPP1R1B, PPP2R1A, PPP2R1B, PPP3CA, PQBP1, PRAME, PRDM1, PRDX2, PRDX5, PRDX6, PRELID1, PRF1, PRG4, PRICKLE1, PRKAA1, PRKAB1, PRKACA, PRKAR1A, PRKAR1B, PRKCA, PRKCD, PRKCI, PRKCQ, PRKCZ, PRKDC, PRKN, PRL, PRNP, PROC, PROCR, PRODH, PROK2, PROM1, PROP1, PROS1, PRPF8, PRPH2, PRTN3, PSAP, PSEN1, PSEN2, PSMB8, PSMB9, PSMD4, PSMD8, PSME1, PSME3, PTEN, PTF1A, PTGFR, PTGS1, PTGS2, PTH, PTK2, PTK6, PTN, PTPA, PTPN1, PTPN11, PTPN13, PTPN6, PTPRC, PTPRS, PTS, PTX3, PVALB, PVR, PXK, PYCARD, PYCR2, PYY, RAB11A, RAB3A, RAB5A, RAB6A, RAB7A, RABAC1, RABGGTB, RAC1, RAC2, RAD51, RAD51C, RAF1, RALB, RALGDS, RAMP2, RANBP2, RARA, RARS1, RASA1, RASA2, RASD1, RB1, RB1CC1, RBCK1, RBX1, RC3H1, RCVRN, RECK, RELA, RELN, REN, REST, RET, RFFL, RFT1, RGS7, RHOA, RHOD, RICTOR, RIGI, RINT1, RIPK1, RIPK3, RNASE1, RNASE3, RNF10, RNF213, RNF31, RNF34, RNF41, ROCK1, RP1L1, RPS27A, RPS6KA1, RPS6KB1, RPSA, RRAD, RRM2, RRM2B, RSPO2, RTEL1, RTKN2, RTN4, RTN4R, RUNX1, RUNX1T1, RUNX2, RUNX3, RUVBL1, RXFP2, RYR1, RYR2, S100A8, S100A9, S100B, S1PR2, SAA1, SAG, SAMHD1, SARM1, SCAP, SCG2, SCG3, SCGB1A1, SCN1A, SCN5A, SCN9A, SCNM1, SCRIB, SCRT2, SDC1, SDCBP, SELE, SELL, SELP, SELPLG, SEMA3A, SEMA4D, SEMA5A, SERPINA1, SERPINA3, SERPINA5, SERPINB3, SERPINB4, SERPINC1, SERPINE1, SERPINE2, SERPINF2, SERPING1, SET, SETD1A, SETD2, SFN, SFPQ, SFRP1, SFRP2, SFTPB, SFTPD, SGCA, SGCB, SGCD, SGK3, SGPP1, SH2B1, SH3BP4, SH3RF1, SHARPIN, SHBG, SHC1, SHH, SI, SIAH1, SIAH2, SIK2, SIM2, SIRT1, SIRT2, SIRT5, SIRT7, SIVA1, SKI, SKIL, SKP1, SKP2, SLA, SLAMF1, SLC11A2, SLC12A5, SLC17A5, SLC17A6, SLC18A2, SLC18A3, SLC25A13, SLC25A15, SLC26A2, SLC2A1, SLC30A10, SLC35B2, SLC37A4, SLC45A3, SLC4A1, SLC4A7, SLC6A3, SLC7A5, SLC7A7, SLC8A1, SLC9A1, SLC9A3, SLFN11, SLPI, SMAD1, SMAD2, SMAD3, SMAD5, SMAD6, SMAD7, SMARCA2, SMC1A, SMG7, SMPD1, SMPD2, SMURF1, SNAI2, SNAP25, SNAP91, SNCA, SNCB, SNCG, SNTA1, SNTB1, SNTB2, SNTG1, SNX16, SOAT1, SOCS1, SOCS3, SOD1, SOD2, SORT1, SOS1, SOS2, SOST, SOX10, SOX2, SOX21, SOX9, SP1, SP100, SPAG6, SPARC, SPI1, SPINT1, SPON1, SPP1, SPTA1, SPTAN1, SPTB, SQSTM1, SRC, SRCIN1, SREBF2, SRMS, SRPX, SRSF1, SSB, SSR4, SSRP1, SST, ST6GAL1, STAC, STAT1, STAT3, STAT5B, STAT6, STING1, STK11, STK3, STK38, STK4, STMN1, STOML2, STOX1, STRADA, STRADB, STUB1, STX11, STX1A, STX4, STXBP1, STXBP2, STXBP5, STYX, SUFU, SUMO1, SUMO2, SUMO3, SUV39H1, SV2A, SYAP1, SYK, SYNE1, SYNGAP1, SYP, TAB1, TAB2, TAC1, TACR1, TACR2, TACR3, TAL1, TANGO2, TAP1, TAT, TBC1D15, TBL1X, TBL1XR1, TBX21, TBX5, TBXA2R, TBXT, TCEA3, TCF12, TCF23, TCF3, TCF4, TCF7L2, TCN1, TCN2, TEPSIN, TERF2, TERT, TET1, TET2, TET3, TF, TFE3, TFF2, TFF3, TFPI, TFPI2, TFRC, TGFA, TGFB1, TGFB2, TGFBR1, TGFBR2, TGM3, TH, THBD, THBS1, THPO, THY1, TIAM1, TICAM1, TICAM2, TIGIT, TIMELESS, TIMMDC1, TIMP1, TIMP2, TIMP3, TIRAP, TLR2, TLR3, TLR4, TLR5, TLR6, TLR7, TLR9, TLX3, TMBIM1, TMBIM4, TMBIM6, TMC8, TMED7-TICAM2, TMEM11, TMEM119, TMPRSS2, TNC, TNF, TNFAIP3, TNFRSF10A, TNFRSF10B, TNFRSF10C, TNFRSF10D, TNFRSF11B, TNFRSF12A, TNFRSF18, TNFRSF1A, TNFRSF1B, TNFRSF21, TNFRSF25, TNFRSF8, TNFRSF9, TNFSF10, TNFSF11, TNFSF12, TNFSF13B, TNFSF8, TNNI3, TNNT1, TNNT2, TNR, TNXB, TOLLIP, TOP1, TOP2A, TOPORS, TOR1A, TOX3, TP53, TP53INP2, TP63, TP73, TPH1, TPMT, TPT1, TRADD, TRAF1, TRAF2, TRAF3IP2, TRAF5, TRAF6, TRDN, TREM2, TRIAP1, TRIM21, TRIM22, TRIM28, TRIM32, TRIO, TRIP10, TRPA1, TRPM7, TRPV1, TRPV4, TRPV6, TSG101, TSHB, TSLP, TSPAN7, TSPO, TTN, TTR, TUB, TUBB, TUG1, TXN, TXNRD1, TYK2, TYMP, TYMS, TYR, TYRP1, UBC, UBE2D1, UBE2D2, UBE2D3, UBE2E1, UBE2N, UBE2V1, UBR7, UBXN6, UCP3, UHRF1, ULK1, UMOD, UNC13D, UNC5A, UNC5B, UPK1A, UPK1B, UPK3A, UQCRFS1, USP18, USP21, USP22, USP24, USP27X, USP8, USP9X, UTS2, UXT, VAMP2, VASH1, VASP, VAV1, VAV2, VCAM1, VCAN, VDAC1, VDAC2, VDR, VEGFA, VHL, VIM, VIP, VIPR2, VKORC1, VLDLR, VPS13A, VPS13C, VPS39, VSX2, VTCN1, VTN, VWF, WARS1, WDR44, WDR45, WDR48, WDR91, WEE1, WIPI1, WIPI2, WNT7A, WRAP53, WT1, WWOX, WWP1, WWTR1, XBP1, XDH, XIAP, XPC, XPO1, YAP1, YES1, YWHAB, YWHAE, YWHAG, YWHAH, YWHAQ, YWHAZ, YY1, ZAP70, ZBTB10, ZBTB16, ZBTB18, ZBTB7A, ZC3HC1, ZEB1, ZFYVE1, ZMYND11, ZRANB2, ZSWIM2
Column: 40364_2026_1049_MOESM5_ESM.xlsx-Table_S1-Unnamed_22

Genes (156): ABCD1, ABCD3, AGTR1, AIFM1, AKR1B1, AKT1, ALB, ALDH2, ALOX5, ANXA5, APAF1, APP, ATG5, ATM, ATP5IF1, BAD, BAX, BCL10, BCL2, BCL2L1, BDNF, BID, BRCA2, C1QBP, CAPN10, CASP3, CASP8, CASP9, CAST, CAT, CCL26, CCND1, CD44, CDKN1A, CDKN1B, CDKN2A, CDKN3, CHEK2, CHUK, CRYAB, CS, CSN1S1, CYCS, CYP1A1, CYP1A2, CYP2C19, CYP2C9, CYP2D6, CYP2E1, CYP3A4, DIABLO, DNAH8, DNM1L, DRD2, DYNLT1, EGFR, ERBB2, F10, F2, F3, F5, FADD, FAS, FASLG, FH, FIS1, GPX1, GSK3B, GSR, GSTM1, HEBP2, HGF, HK2, HMOX1, HTR2A, HTT, IFNA1, IFNG, IKBKB, IL10, IL13, IL1A, IL1B, IL2, IL2RB, IL6, JAK2, LDLR, LEP, MAP3K14, MAPK1, MAPK14, MAPK3, MAPK8, MFN2, MLH1, MMP9, NAT2, NDUFS4, NFKB1, NFKBIA, NOS1, NOS2, NOS3, NOX5, OGDH, OPRM1, P2RX7, PARP1, PCNA, PGR, PLA2G2A, PLA2G4A, PLA2G6, POMC, PPID, PPIF, PRDX5, PRKCA, PRL, PTAFR, PTEN, PTGS1, RB1, RECQL, RHD, RUNX1, SDHB, SEC61A1, SEC61B, SEC61G, SELE, SLC25A17, SLC25A3, SLC25A4, SLC25A6, SLC6A2, SLC6A3, SNCA, SOD1, SUOX, TH, TLR2, TNF, TNFSF10, TP53, TRAF2, TRPA1, TSPO, TXN, TXNRD1, UCP1, VDAC1, VIM, WWOX, XDH
Column: 40364_2026_1049_MOESM5_ESM.xlsx-Table_S1-Unnamed_23

Genes (383): A2M, ABCA1, ABCC11, ABCG1, ACE, ACKR2, ACP5, ADAM10, ADAM17, ADAM9, ADGRB1, AGER, ALDH1A1, ALDH2, ALOX12, ALOX15, ALOX15B, ALOX5, ANG, ANO3, ANO4, ANO5, ANO6, ANO7, ANO9, ANXA1, ANXA2, APOC1, APOE, AQP9, ARG1, ARG2, ARHGAP18, ARHGEF33, ARNT, ARRDC4, ASPH, ATP11A, ATP11B, ATP11C, ATP2A1, ATP2A2, ATP2A3, ATP8A1, ATP8A2, AXL, BASP1, BATF, BCAR1, BCL2A1, BHLHE41, BSG, C1QA, C1QB, C1QC, C1orf162, C1orf56, C3, C5AR1, CALR, CAMK2A, CAMK2B, CAMK2D, CAMK2G, CASP1, CASP3, CASP7, CAT, CAV1, CCL18, CCL2, CCRL2, CD14, CD163, CD24, CD274, CD300E, CD300LF, CD36, CD37, CD47, CD52, CD5L, CD68, CD83, CD93, CDC50A, CEBPB, CFD, CH25H, CLU, COLEC12, CPT1A, CPT1B, CPT1C, CREB1, CRK, CRKL, CSTA, CX3CL1, CX3CR1, CXCL16, CYBB, CYP27A1, CYRIA, DAB2, DNMT3A, DOCK1, DOCK4, DUSP16, DUSP2, DUSP4, DUSP5, DUSP7, DUSP8, DYNLT1, EDIL3, EGLN3, ELANE, ELMO1, EMB, EMILIN2, EMP1, EMP3, ENG, EPB41L3, EPO, EPOR, EREG, FABP4, FABP5, FBP1, FBXO32, FCER1G, FCGR3A, FCN1, FERMT3, FGL2, FGR, FN1, FOSB, FPR1, FPR2, FPR3, FRMD4A, GABARAP, GAPDH, GAS6, GATA2, GLDN, GLIPR2, GPR101, GPR132, GPR18, GPR65, GULP1, H1-2, HAVCR1, HAVCR2, HBEGF, HCK, HCST, HIF1A, HMGB1, ID3, IER5L, IFNB1, IGF2R, IGFBP2, IL10, IL1A, IL1B, IL1RN, IL33, IL3RA, IL6, IL6R, IRF3, ITGAV, ITGAX, ITGB3, ITGB5, ITGB8, JAK2, JUNB, JUND, KCTD12, KLF4, KNG1, LAIR1, LAPTM5, LBH, LGALS3, LGR6, LILRB3, LIPA, LRP1, LST1, LY86, LYZ, MAP2K1, MAP2K2, MAPK1, MAPK11, MAPK12, MAPK13, MAPK14, MAPK3, MAPKAPK2, MARCO, MATK, MBL2, MCEMP1, MCOLN1, MEGF10, MEGF11, MERTK, MFGE8, MITF, MMP14, MMP19, MMP9, MNDA, MOB3B, MPO, MRC1, MS4A4A, MS4A7, MSR1, MTOR, NCF1, NCF2, NFATC1, NFATC2, NFATC3, NFATC4, NFE2L2, NLRP3, NR1H2, NR1H3, NRF1, NRP2, NTN1, ODC1, OLR1, OSCAR, OTUD1, P2RY12, P2RY2, P2RY6, PANX1, PAPSS2, PBX1, PCOLCE2, PDIA4, PDIA6, PDLIM1, PECAM1, PER1, PHACTR1, PIK3IP1, PILRA, PLA2G15, PLA2G6, PLAU, PLAUR, PLBD1, PLCG1, PLG, PLGRKT, PMP22, PNPLA6, PPARD, PPARG, PROS1, PTAFR, PTGER2, PTGER4, PTGS2, PTK2, PTPN11, PTPN6, QKI, QPCTL, RAB14, RAB17, RAB5A, RAB5B, RAB5C, RAB7A, RAB7B, RAC1, RBP4, RCAN1, RETN, RGCC, RGS16, RHOA, RXRA, S100A9, S100P, S1PR1, S1PR5, SAA1, SAMHD1, SCARB1, SCARF1, SDS, SERPINA1, SERPING1, SFTPD, SGK1, SH3BP5, SIAH2, SIGLEC1, SIGLEC10, SIRPA, SIRPB1, SIRPG, SIRT1, SIRT6, SLA, SLC11A1, SLC15A3, SLC16A1, SLC16A6, SLC2A1, SLC31A2, SLC66A1, SLC7A7, SLCO2B1, SMAD7, SOCS3, SPHK1, SPHK2, SPI1, SPP1, STAB1, STAB2, STX11, TESC, TFF3, TGFB1, TGFB3, TGFBRAP1, TGM2, THBD, THBS1, THEMIS2, TIMD4, TIMP1, TLR3, TLR4, TLR9, TNFSF13B, TNS3, TREM2, TTC39C, TTYH3, TUBB6, TYRO3, TYROBP, UBE2D3, UCP2, UQCRFS1, VCAN, VIM, VPS11, VPS16, VPS18, VPS33A, VPS39, VPS41, VPS8, VSIG4, VTN, WDFY3, XKR4, XKR6, XKR7, XKR8, XKR9, XRCC4
Column: 40364_2026_1049_MOESM5_ESM.xlsx-Table_S1-Unnamed_25

Genes (538): ABCA4, ABCB1, ACE, ACHE, ACP3, ACTC1, ACTN3, ADAM12, ADGRV1, ADM, ADRA1A, ADRA1B, ADRA1D, ADRA2A, ADRA2B, ADRA2C, ADRB1, ADRB2, AFF4, AFM, AGER, AGTR1, AHR, AHSP, AICDA, AKR1A1, ALB, ALDH7A1, ALDH9A1, ALKBH1, ALOX5, AMD1, ANGPT1, ANGPT2, AOC1, APEX1, APOBEC3F, APOBEC3G, APOE, APOH, APP, AR, ARHGAP28, ATL3, ATM, ATP7B, B2M, BAD, BAX, BCHE, BCL2, BCL2L11, BCL3, BCL6, BCOR, BDNF, BGLAP, BRAF, BRF1, C3, C4A, C9orf72, CA3, CALB2, CALCA, CASP1, CASP3, CASP6, CASP8, CASR, CAT, CBLIF, CCDC6, CCL11, CCL5, CCNT2, CCR5, CCR6, CD2, CD2AP, CD36, CD4, CD46, CD47, CD55, CD59, CD84, CDHR1, CDKN1A, CDKN2A, CDKN2B, CDX2, CEP290, CETP, CGB3, CHGA, CHRM3, CNBP, CNGA1, COL1A1, COL3A1, COL4A5, COMT, CR1, CRB1, CREBBP, CRP, CRX, CRYAA, CRYAB, CS, CSF3, CSN1S1, CSN3, CST3, CTDSP1, CTSB, CTSC, CTSL, CXCL5, CXCL8, CYP1A1, CYP1A2, CYP1B1, CYP2A6, CYP2B6, CYP2C19, CYP2C9, CYP2D6, CYP2E1, CYP3A4, CYP3A5, DCLRE1C, DDB1, DES, DFFA, DFFB, DHDH, DMD, DNMT1, DNMT3A, DNMT3B, DNTT, DR1, DRD1, DRD2, DRD3, DRD4, DRD5, DSPP, DUOX1, DUOX2, DUT, EGF, EGFR, ELP1, ENDOG, ENO2, ENOSF1, ENPP3, EPHX1, EPHX2, EPO, EPX, ESR1, ESR2, EYS, EZR, F10, F11, F11R, F12, F2, F2RL2, F3, F5, F7, F8, F9, FADD, FAS, FGF2, FGF23, FGF7, FIP1L1, FKBP5, FLG, FLNA, FLT1, FLT3, FLT4, FOXP3, FUS, GC, GCH1, GEN1, GFAP, GGT1, GH1, GHR, GHRH, GLRA1, GM2A, GNLY, GP9, GPHN, GPR174, GPT, GPX1, GRP, GSDME, GSR, GSS, GSTM1, GSTM3, GSTP1, GSTT1, GUCY2D, GYPA, GYPB, GYPE, GZMB, H2AX, HADH, HBA1, HBA2, HBB, HBG2, HEXA, HFE, HLA-A, HLA-B, HLA-DQA1, HLA-DQB1, HLA-G, HMGCR, HNMT, HPRT1, HPSE, HPSE2, HRH1, HRH2, HRH3, HSD17B10, HSP90AA1, HSPB1, HSPD1, HTR2A, HTR2C, HTR3A, HTT, IAPP, ICAM1, ICOSLG, IDS, IFNA1, IFNA2, IFNG, IGF1, IL10, IL12B, IL13, IL15, IL18, IL1A, IL1B, IL1R1, IL1RAPL2, IL2, IL2RA, IL2RB, IL2RG, IL3, IL33, IL4, IL4R, IL5, IL6, IL6R, IL9, INHA, INS, JUN, KCNH2, KCNQ1, KDR, KIF1A, KIR2DL3, KIR2DS4, KITLG, KL, KLK3, KLK4, KLKB1, KNG1, KRT20, KRT7, LALBA, LAMA1, LAMP1, LAMP2, LAP3, LCA5, LCN2, LDLR, LGALS3, LHB, LIF, LIG4, LPL, LRAT, LRRK2, MAP2, MAPK10, MAPK14, MAPT, MAVS, MB, MCL1, MEF2C, MERTK, MIF, MKI67, MRE11, MRGPRX2, MS4A2, MSMB, MSN, MT-CO1, MT-ND1, MT-ND5, MTMR7, MTOR, MUS81, NAGLU, NAT2, NBN, NCOA4, NES, NGF, NGFR, NKX2-1, NOS2, NPHP3, NPHS1, NPHS2, NPRL2, NPY, NR1H2, NR2E3, NTRK1, NTRK2, NTRK3, NUDT6, OLFM4, OPRM1, OXA1L, OXTR, PAEP, PAH, PAX6, PCK2, PCNA, PCSK9, PDCD10, PDCD1LG2, PDCL, PDE6A, PDE6B, PDZD7, PEDS1, PEPD, PGR, PIEZO2, PIK3C2A, PLA2G4A, PLCD1, PLEKHN1, PNOC, POLB, POLM, PON1, PPBP, PPIG, PRDM12, PREP, PRL, PRND, PRNP, PROM1, PRPF31, PRPH2, PSEN1, PTCH1, PTGS2, PTH, PTMA, PTS, PVALB, RAC2, RAD50, RAF1, RALBP1, RARB, RBP4, RC3H1, RD3, RDH12, RDX, RET, RETREG1, RGR, RHO, RLBP1, RNASE3, RNPC3, ROCK1, ROCK2, ROM1, RP1, RP2, RPE65, RPGRIP1, RPLP2, RPS27A, RPSA, RUNX1, RUNX1T1, S100B, SAG, SCGB1A1, SCN10A, SCN11A, SCN2A, SCN5A, SCN9A, SCP2, SERPINA1, SERPINA3, SERPINC1, SHBG, SIX3, SLC12A3, SLC17A5, SLC18A3, SLC22A2, SLC34A1, SLC44A1, SLC47A1, SLC6A4, SLX4, SMAD4, SMCHD1, SNAP25, SNCA, SNRNP200, SNRPN, SOD1, SOD2, SOD3, SPATA7, SPRN, SPTBN1, SPTLC1, SPTLC2, SRD5A1, SST, STAT6, STH, STK24, STK25, STK26, STMN2, SULT1A1, SYNPO, SYP, TACSTD2, TARDBP, TBP, TCN2, TEK, TF, TGFB1, TGIF1, TGM2, TH, THPO, TIA1, TIMP1, TKT, TLK1, TLR2, TLR4, TLR7, TMPO, TNF, TNFRSF11B, TNFRSF1B, TNFSF11, TOMM40, TOP2A, TOPORS, TP53, TPPP3, TPT1, TRH, TRIM33, TSLP, TTR, TULP1, TXNDC9, UGT1A1, USH2A, UTP3, VDR, VEGFA, VEGFC, VIM, VWF, WAS, WHRN, WNK1, WNT1, WNT10A, WNT10B, WNT2B, WNT3, WNT3A, WNT5A, WNT7A, WNT7B, WNT8A, WNT9B, XDH, ZC3H12A, ZFYVE26, ZIC2, ZNF469
Column: 40364_2026_1049_MOESM5_ESM.xlsx-Table_S1-Unnamed_27

Paper: PMC13791574 (part 2 of 3)
